Paper: PMC6593710
Gene lists read by software from the paper's tables and supplementary files (Rummagene). Names were converted to human gene symbols, whatever the organism studied; row order is not kept.

Column: JHN-32-338.nxml--Dietitian
Caption: e‐mail. Two of them declined because of a lack of time. Two dietitians (numbers **2**)  Characteristics of the dietitiansD1D2D3D4D5D6D7D8D9D10
Genes (6): ACKR2 CENPX DIO2 DIO3 MAB21L3 UBA7
